Paper: PMC9941636
Source: Rummagene, which extracts columns of genes from supplementary tables. Genes are given as human symbols even where the study used another organism, and not in the table's order.

Column: Table_1.docx-0-; Table_1.docx-2-ANOVA_Welch; Table_1.docx-6-Unnamed_0; Table_1.docx-7-Unnamed_0
Caption: 11.7. The overall expression values of all genes are shown in Table 2 and **Supplementary Table 1**  Click here for additional data file
Genes (19): BTLA, CD160, CD24, CD244, CD274, CD276, CD47, CD48, CD80, CD86, CEACAM1, CTLA4, HAVCR2, IDO1, LAG3, PDCD1, PVR, TIGIT, TNFSF14
